Source: Rummagene, which extracts columns of genes from supplementary tables. Genes are given as human symbols even where the study used another organism, and not in the table's order.

Genes (19): ACYP1, ACYP2, ADH5, ALDH7A1, BHMT, BPGM, CHDH, COMT, DMGDH, GLO1, GOT2, GRHPR, HAGH, MAOA, ME2, ME3, MIF, PDHB, PSPH
Column: main.nxml-Table_4-Gene_name

Genes (18): ACYP1, ACYP2, ADH5, ALDH7A1, BHMT, BPGM, CHDH, COMT, GLO1, GOT2, GRHPR, HAGH, MAOA, ME2, ME3, MIF, PDHB, PSPH
Column: main.nxml-Table_5-Items

Paper: PMC11732586
